Paper: PMC11895162
Gene lists read by software from the paper's tables and supplementary files (Rummagene). Names were converted to human gene symbols, whatever the organism studied; row order is not kept.

Column: 12967_2025_Article_6345.nxml-Table_3-Gene
Genes (48): HPS3 DYSF MMUT EVC2 AHI1 ETFDH G6PC1 MMACHC TMEM67 SMN1 CEP290 IDS ALPL CAPN3 ABCG5 BTD MLC1 PAH PRF1 DMD ACADM COL7A1 OCA2 NPHS1 GAA ATP7B UNC13D CPLANE1 ACADVL FMR1 TYR GLA CYP21A2 EDA PTS SLC45A2 PCCB SLC26A4 ACADS CFTR GALC F9 NPC1 COL4A4 GJB2 SLC22A5 DHCR7 HBB

Column: 12967_2025_6345_MOESM3_ESM.docx-0-Gene
Genes (148): IVD COL4A4 ASS1 MAN2B1 NPHS1 TYR PRF1 RAG1 NPC2 ACADVL TPP1 SMN1 ABCB4 SGCA DYSF CBS COL7A1 ETFDH FANCA GLA HLCS HEXA DMD ABCG5 CFTR TYRP1 ALDOB MMADHC NPC1 LAMA3 KCNJ11 GAA SLC37A4 SLC25A15 SGCG CLN5 LRP5 ETFA CC2D2A MLC1 SLC26A4 CTNS HADH HMGCS2 MOCS1 NAGLU ABCA12 HPS1 BTD CPLANE1 HADHA EVC2 CLN6 PTS PCCA LRMDA COL4A3 DNMT3B HPS3 GALT GLDC PEX1 HGSNAT OTC ABCB11 ACADS HADHB NR0B1 GALC FANCG FANCI HBB IDS MTRR SLC22A5 NPHP3 MMUT ARSB PPT1 BCKDHA COL17A1 OCA2 UNC13D ETFB STXBP2 ALDH3A2 GNS GBE1 CAPN3 AHI1 CLN3 MTR CPS1 GJB2 ASPA WFS1 RAG2 TMEM67 PAH GALNS SGSH ADA ACADM MMACHC AMT MFSD8 TCIRG1 GLB1 DBT MMAB PCCB DLD LAMB3 MCCC2 SMPD1 ABCG8 LAMC2 FANCC BCKDHB CEP290 GCDH DHCR7 FAH IDUA SLC45A2 ACAT1 ARG1 PMM2 EDA ARSA FANCD2 SLC24A5 ATP7B SPINK5 MCEE TGM1 IL2RG F9 GPR143 ASL MTM1 STX11 MCCC1 MMAA TJP2 TMEM216 ALPL G6PC1

Column: 12967_2025_6345_MOESM4_ESM.docx-0-Gene
Genes (150): DNMT3B ARSB COL4A4 HADHB RAG1 GJB2 GLB1 CAPN3 ALDOB LAMC2 CEP290 TYRP1 NR0B1 LRMDA ETFDH COL4A3 IL2RG TCIRG1 ACADVL IDUA PAH LAMA3 HLCS PCCA CPLANE1 HPS1 MMAB GCDH SGCA EDA ETFB SMPD1 MMUT GAA GLDC ACADM NPC1 NPHS1 PCCB ABCG5 ETFA SLC22A5 CBS MMAA STXBP2 FAH RAG2 OCA2 GPR143 AHI1 ASL TGM1 MFSD8 SLC25A15 WFS1 SPINK5 GALNS HEXA DBT MTRR SLC24A5 MOCS1 HBB ATP7B OTC MTR TMEM67 FMR1 DMD FANCG AMT LAMB3 MTM1 ACADS G6PC1 SMN1 ABCB4 IVD UNC13D ARSA DLD ASS1 CLN3 DYSF TMEM216 FANCA CFTR CYP21A2 ABCB11 GALC SLC26A4 SLC45A2 F9 ALDH3A2 NPC2 HMGCS2 FANCD2 DHCR7 PTS HADHA CPS1 PPT1 NPHP3 KCNJ11 GBE1 GALT BTD FANCI NAGLU COL17A1 SLC37A4 CTNS MMADHC ARG1 PMM2 LRP5 ACAT1 TJP2 CLN6 MCCC1 MLC1 ALPL GNS CLN5 MCCC2 HPS3 CC2D2A HGSNAT STX11 TPP1 ADA MMACHC MCEE COL7A1 BCKDHA SGSH PEX1 PRF1 ASPA BCKDHB GLA TYR SGCG MAN2B1 ABCA12 HADH EVC2 FANCC IDS ABCG8
